Paper: PMC8616200
Gene lists read by software from the paper's tables and supplementary files (Rummagene). Names were converted to human gene symbols, whatever the organism studied; row order is not kept.

Column: cells-10-02887.nxml--Functional_Proteins
Caption: many researchers have evaluated the underlying mechanisms of MSC-derived exosomal miRNAs in ECM modulation (**Table 3**)  MSC-derived exosomal miRNAs in OA-ECM regulationPTENmTORWNT5AELF3CDH11
Genes (5): NT5E BDNF DKK1 CD9 HGF

Column: cells-10-02887.nxml--Unnamed_0
Caption: many researchers have evaluated the underlying mechanisms of MSC-derived exosomal miRNAs in ECM modulation (**Table 3**)  MSC-derived exosomal miRNAs in OA-ECM regulationPTENmTORWNT5AELF3CDH11
Genes (6): WNT5A ADAMTS5 COMP COL10A1 PRG4 COL2A1
